Paper: PMC10115638 (part 6 of 6)
Source: Rummagene, which extracts columns of genes from supplementary tables. Genes are given as human symbols even where the study used another organism, and not in the table's order.

Column: 41591_2023_2255_MOESM4_ESM.xlsx-CNS_NB_FOXR2_deletions-Unnamed_2
Caption: methylation classes (Fig. 1c, Extended Data Fig. 1 and Supplementary Table 1). Besides LGG (**2**)  Supplementary Table 2
Genes (245): AADACL3, AADACL4, ACOT7, ACTL8, ACTRT2, AGMAT, AGTRAP, AJAP1, AKR7A2, AKR7A3, AKR7L, ALDH4A1, ALPL, ANGPTL7, ARHGEF10L, ARHGEF16, ARHGEF19, ASAP3, ATP13A2, C1QA, C1QB, C1QC, C1orf174, CA6, CAMK2N1, CAMTA1, CAPZB, CASP9, CASZ1, CCDC27, CDA, CDC42, CELA2A, CELA2B, CELA3A, CELA3B, CENPS-CORT, CEP104, CFAP107, CHD5, CIROZ, CLCN6, CLCNKA, CLCNKB, CLSTN1, CNR2, CORT, CPLANE2, CROCC, CTNNBIP1, CTRC, DDI2, DDOST, DFFA, DFFB, DHRS3, DISP3, DNAJC11, DNAJC16, DRAXIN, E2F2, ECE1, EFHD2, EIF4G3, ELOA, EMC1, ENO1, EPHA2, EPHA8, EPHB2, ERRFI1, ESPN, EXOSC10, FAM131C, FAM43B, FBLIM1, FBXO2, FBXO42, FBXO44, FBXO6, FHAD1, FUCA1, GALE, GPR153, GPR157, H6PD, HES2, HES3, HES5, HMGCL, HNRNPCL1, HNRNPR, HP1BP3, HSPB7, HSPG2, HTR1D, HTR6, ICMT, ID3, IFFO2, IGSF21, KAZN, KCNAB2, KDM1A, KIAA2013, KIF17, KIF1B, KLHDC7A, KLHL21, LDLRAD2, LRRC38, LRRC47, LUZP1, LYPLA2, LZIC, MAD2L2, MASP2, MEGF6, MFAP2, MFN2, MICOS10, MICOS10-NBL1, MIIP, MMEL1, MRTO4, MTHFR, MTOR, MUL1, MYOM3, NBL1, NBPF1, NBPF3, NECAP2, NMNAT1, NOL9, NPHP4, NPPA, NPPB, OTUD3, PADI1, PADI2, PADI3, PADI4, PADI6, PANK4, PARK7, PAX7, PDPN, PER3, PEX10, PEX14, PGD, PHF13, PIK3CD, PINK1, PITHD1, PLA2G2A, PLA2G2C, PLA2G2D, PLA2G2E, PLA2G2F, PLA2G5, PLCH2, PLEKHG5, PLEKHM2, PLOD1, PNRC2, PRAMEF1, PRAMEF10, PRAMEF11, PRAMEF12, PRAMEF13, PRAMEF14, PRAMEF15, PRAMEF17, PRAMEF18, PRAMEF19, PRAMEF2, PRAMEF20, PRAMEF22, PRAMEF4, PRAMEF5, PRAMEF6, PRAMEF7, PRAMEF8, PRAMEF9, PRDM16, PRDM2, PRXL2B, RAP1GAP, RBP7, RCC2, RERE, RNF186, RNF207, RPL11, RPL22, SDHB, SH2D5, SLC25A33, SLC25A34, SLC2A5, SLC2A7, SLC45A1, SLC66A1, SPATA21, SPEN, SPSB1, SRARP, SRM, SRSF10, SZRD1, TARDBP, TAS1R1, TAS1R2, TCEA3, THAP3, TMCO4, TMEM201, TMEM51, TMEM82, TNFRSF14, TNFRSF1B, TNFRSF25, TNFRSF8, TNFRSF9, TP73, TPRG1L, TTC34, UBE4B, UBIAD1, UBR4, UBXN10, UQCRHL, USP48, UTS2, VAMP3, VPS13D, VWA5B1, WNT4, WRAP73, ZBTB17, ZBTB40, ZBTB48, ZNF436

Column: 41591_2023_2255_MOESM4_ESM.xlsx-CNS_NB_FOXR2_deletions-Unnamed_3
Caption: methylation classes (Fig. 1c, Extended Data Fig. 1 and Supplementary Table 1). Besides LGG (**2**)  Supplementary Table 2
Genes (25): OR10AG1, OR4C11, OR4C15, OR4C16, OR4C6, OR4P4, OR4S2, OR5AS1, OR5D13, OR5D14, OR5D16, OR5D18, OR5F1, OR5I1, OR5J2, OR5L1, OR5L2, OR5T2, OR5W2, OR8H2, OR8H3, OR8I2, OR8J3, OR8K5, TRIM51

Column: 41591_2023_2255_MOESM4_ESM.xlsx-CPH_ADM_deletions-Extended_Data_Table_2_Significant_regions_of_DNA_copy-number_alterations_by_DNA_methylation_class
Caption: methylation classes (Fig. 1c, Extended Data Fig. 1 and Supplementary Table 1). Besides LGG (**2**)  Supplementary Table 2
Genes (45): OR10AG1, OR4C11, OR4C15, OR4C16, OR4C6, OR4P4, OR4S2, OR5AP2, OR5AR1, OR5AS1, OR5D13, OR5D14, OR5D16, OR5D18, OR5F1, OR5I1, OR5J2, OR5L1, OR5L2, OR5M1, OR5M10, OR5M11, OR5M3, OR5M8, OR5M9, OR5T1, OR5T2, OR5T3, OR5W2, OR8H1, OR8H2, OR8H3, OR8I2, OR8J1, OR8J3, OR8K1, OR8K3, OR8K5, OR8U1, OR8U3, OR8U8, OR9G1, OR9G4, OR9G9, TRIM51

Column: 41591_2023_2255_MOESM4_ESM.xlsx-CPH_ADM_deletions-Unnamed_2
Caption: methylation classes (Fig. 1c, Extended Data Fig. 1 and Supplementary Table 1). Besides LGG (**2**)  Supplementary Table 2
Genes (39): AMBN, AMTN, CABS1, CSN1S1, CSN2, CSN3, ENAM, FDCSP, GNRHR, HTN1, HTN3, JCHAIN, MUC7, ODAM, OPRPN, PRR27, SMR3A, SMR3B, STATH, SULT1B1, SULT1E1, SYT16, TMPRSS11A, TMPRSS11B, TMPRSS11D, TMPRSS11E, TMPRSS11F, UGT2A1, UGT2A2, UGT2A3, UGT2B10, UGT2B11, UGT2B15, UGT2B17, UGT2B28, UGT2B4, UGT2B7, UTP3, YTHDC1

Column: 41591_2023_2255_MOESM4_ESM.xlsx-MNG_amplifications-Extended_Data_Table_2_Significant_regions_of_DNA_copy-number_alterations_by_DNA_methylation_class
Caption: methylation classes (Fig. 1c, Extended Data Fig. 1 and Supplementary Table 1). Besides LGG (**2**)  Supplementary Table 2
Genes (23): DEFB103A, DEFB103B, DEFB104A, DEFB104B, DEFB105A, DEFB105B, DEFB106A, DEFB106B, DEFB107A, DEFB107B, DEFB109B, DEFB4A, DEFB4B, FAM90A10, FAM90A14, FAM90A18, FAM90A19, FAM90A7, FAM90A8, FAM90A9, PRAG1, SPAG11A, SPAG11B

Column: 41591_2023_2255_MOESM4_ESM.xlsx-MNG_deletions-Extended_Data_Table_2_Significant_regions_of_DNA_copy-number_alterations_by_DNA_methylation_class
Caption: methylation classes (Fig. 1c, Extended Data Fig. 1 and Supplementary Table 1). Besides LGG (**2**)  Supplementary Table 2
Genes (78): ACADM, AK4, ALG6, ANGPTL3, ANKRD13C, ASB17, ATG4C, C1orf141, C1orf87, C8A, C8B, CACHD1, CRYZ, CTH, CYP2J2, DAB1, DEPDC1, DIRAS3, DNAI4, DNAJC6, DOCK7, DYNLT5, EFCAB7, ERICH3, FGGY, FOXD3, FPGT, FPGT-TNNI3K, FYB2, GADD45A, GNG12, HOOK1, IL12RB2, IL23R, INSL5, ITGB3BP, JAK1, JUN, KANK4, L1TD1, LEPR, LEPROT, LHX8, LRRC40, LRRC7, LRRIQ3, MIER1, MSH4, MYSM1, NEGR1, NFIA, OMA1, PATJ, PCSK9, PDE4B, PGM1, PLPP3, PRKAA2, PTGER3, RABGGTB, RAVER2, ROR1, RPE65, SERBP1, SGIP1, SLC35D1, SLC44A5, SRSF11, ST6GALNAC3, TACSTD2, TM2D1, TNNI3K, TYW3, UBE2U, USP1, USP24, WLS, ZRANB2

Column: 41591_2023_2255_MOESM4_ESM.xlsx-MNG_deletions-Unnamed_2
Caption: methylation classes (Fig. 1c, Extended Data Fig. 1 and Supplementary Table 1). Besides LGG (**2**)  Supplementary Table 2
Genes (7): CRISP1, CRISP2, CRISP3, DEFB110, DEFB113, DEFB114, PGK2

Column: 41591_2023_2255_MOESM4_ESM.xlsx-MNG_deletions-Unnamed_3
Caption: methylation classes (Fig. 1c, Extended Data Fig. 1 and Supplementary Table 1). Besides LGG (**2**)  Supplementary Table 2
Genes (12): AKNAD1, EEIG2, FNDC7, HENMT1, NBPF4, NBPF6, NTNG1, PRMT6, PRPF38B, SLC25A24, STXBP3, VAV3

Column: 41591_2023_2255_MOESM4_ESM.xlsx-MNG_deletions-Unnamed_4
Caption: methylation classes (Fig. 1c, Extended Data Fig. 1 and Supplementary Table 1). Besides LGG (**2**)  Supplementary Table 2
Genes (6): ADSL, MCHR1, MRTFA, SACK1F, SGSM3, TNRC6B

Column: 41591_2023_2255_MOESM4_ESM.xlsx-CPT_ped_A_deletions-Extended_Data_Table_2_Significant_regions_of_DNA_copy-number_alterations_by_DNA_methylation_class
Caption: methylation classes (Fig. 1c, Extended Data Fig. 1 and Supplementary Table 1). Besides LGG (**2**)  Supplementary Table 2
Genes (16): CABS1, CSN1S1, CSN2, CSN3, FDCSP, HTN1, HTN3, ODAM, PRR27, SMR3A, STATH, SULT1B1, SULT1E1, UGT2A1, UGT2A2, UGT2B4

Column: 41591_2023_2255_MOESM4_ESM.xlsx-CPT_ped_A_deletions-Unnamed_2
Caption: methylation classes (Fig. 1c, Extended Data Fig. 1 and Supplementary Table 1). Besides LGG (**2**)  Supplementary Table 2
Genes (27): OR10AG1, OR5AS1, OR5D16, OR5F1, OR5I1, OR5J2, OR5M10, OR5M11, OR5M3, OR5M8, OR5M9, OR5T1, OR5T2, OR5T3, OR5W2, OR8H1, OR8H2, OR8H3, OR8I2, OR8J1, OR8J3, OR8K1, OR8K3, OR8K5, OR8U1, OR8U3, TRIM51

Column: 41591_2023_2255_MOESM4_ESM.xlsx-CPT_ped_A_deletions-Unnamed_4
Caption: methylation classes (Fig. 1c, Extended Data Fig. 1 and Supplementary Table 1). Besides LGG (**2**)  Supplementary Table 2
Genes (39): A1CF, ADO, ANK3, ARID5B, ASAH2B, ATOH7, BICC1, CABCOCO1, CCDC6, CDK1, CISD1, CSTF2T, CTNNA3, DKK1, DNAJC12, EGR2, FAM13C, HERC4, HNRNPH3, IPMK, JMJD1C, LRRTM3, MBL2, MYPN, NRBF2, PBLD, PCDH15, PHYHIPL, PRKG1, REEP3, RHOBTB1, RTKN2, SIRT1, SLC16A9, TFAM, TMEM26, UBE2D1, ZNF365, ZWINT

Column: 41591_2023_2255_MOESM4_ESM.xlsx-CPT_ped_B_deletions-Unnamed_3
Caption: methylation classes (Fig. 1c, Extended Data Fig. 1 and Supplementary Table 1). Besides LGG (**2**)  Supplementary Table 2
Genes (32): HBB, HBD, HBE1, HBG1, HBG2, MMP26, OR51A2, OR51A4, OR51A7, OR51B2, OR51B4, OR51B5, OR51B6, OR51F2, OR51G1, OR51G2, OR51I1, OR51I2, OR51L1, OR51M1, OR51Q1, OR51S1, OR51T1, OR51V1, OR52A1, OR52A5, OR52D1, OR52E2, OR52J3, OR52R1, UBQLN3, UBQLNL

Column: 41591_2023_2255_MOESM4_ESM.xlsx-Schwannoma_deletions-Unnamed_8
Caption: methylation classes (Fig. 1c, Extended Data Fig. 1 and Supplementary Table 1). Besides LGG (**2**)  Supplementary Table 2
Genes (12): OR10C1, OR11A1, OR12D2, OR12D3, OR14J1, OR2B3, OR2H1, OR2J2, OR2J3, OR2W1, OR5V1, ZNF311

Column: 41591_2023_2255_MOESM4_ESM.xlsx-Schwannoma_deletions-Unnamed_9
Caption: methylation classes (Fig. 1c, Extended Data Fig. 1 and Supplementary Table 1). Besides LGG (**2**)  Supplementary Table 2
Genes (1019): A4GNT, AADAC, AADACL2, ABCC5, ABCF3, ABHD10, ABHD14A, ABHD14A-ACY1, ABHD14B, ABHD5, ABHD6, ABI3BP, ABTB1, ACAA1, ACAD11, ACAD9, ACAP2, ACOX2, ACP3, ACTL6A, ACTR8, ACTRT3, ACVR2B, ACY1, ADAMTS9, ADCY5, ADGRG7, ADIPOQ, ADPRH, AGTR1, AHSG, ALAS1, ALCAM, ALDH1L1, ALG1L2, ALG3, ALS2CL, AMIGO3, AMOTL2, AMT, ANAPC13, ANKRD28, ANKUB1, ANO10, AP2M1, APEH, APOD, APPL1, ARF4, ARGFX, ARHGAP31, ARHGEF26, ARHGEF3, ARIH2, ARL13B, ARL14, ARL6, ARL6IP5, ARL8B, ARMC8, ARPC4, ARPC4-TTLL3, ARPP21, ASB14, ASTE1, ATG3, ATG7, ATP11B, ATP13A3, ATP13A4, ATP13A5, ATP1B3, ATP2B2, ATP2C1, ATP6V1A, ATR, ATRIP, ATXN7, AZI2, B3GALNT1, B3GNT5, B4GALT4, BAP1, BBX, BCHE, BCL6, BDH1, BFSP2, BHLHE40, BOC, BRK1, BRPF1, BSN, BTD, BTLA, C3orf18, C3orf22, C3orf38, C3orf49, C3orf52, C3orf62, C3orf70, C3orf80, CACNA1D, CACNA2D2, CACNA2D3, CADM2, CADPS, CAMK1, CAMK2N2, CAMKV, CAMP, CAND2, CAPN7, CASR, CAV3, CBLB, CCDC12, CCDC13, CCDC14, CCDC174, CCDC191, CCDC39, CCDC50, CCDC51, CCDC54, CCDC66, CCDC71, CCDC80, CCK, CCNL1, CCR1, CCR2, CCR3, CCR4, CCR5, CCR8, CCR9, CCRL2, CD200, CD200R1, CD200R1L, CD47, CD80, CD86, CD96, CDC25A, CDCP1, CDHR4, CDV3, CELSR3, CEP15, CEP19, CEP63, CEP70, CEP97, CFAP100, CFAP20DC, CFAP44, CFAP91, CFAP92, CGGBP1, CHCHD4, CHCHD6, CHDH, CHL1, CHMP2B, CHRD, CHST13, CHST2, CIDEC, CIP2A, CISH, CLASP2, CLCN2, CLDN1, CLDN11, CLDN16, CLDN18, CLDND1, CLEC3B, CLRN1, CLSTN2, CMC1, CMSS1, CMTM6, CMTM7, CMTM8, CNBP, CNOT10, CNTN3, CNTN4, CNTN6, COL6A5, COL6A6, COL7A1, COL8A1, COLQ, COMMD2, COPB2, COPG1, COX17, CP, CPA3, CPB1, CPN2, CPNE4, CPNE9, CPOX, CRBN, CRELD1, CRIPTO, CRTAP, CRYGS, CSPG5, CSRNP1, CSTA, CTDSPL, CTNNB1, CX3CR1, CXCR6, CYB561D2, CYP8B1, DAG1, DALRD3, DAZL, DBR1, DCAF1, DCBLD2, DCLK3, DCP1A, DCUN1D1, DENND6A, DGKG, DHFR2, DHX30, DHX36, DIPK2A, DLEC1, DLG1, DNAH1, DNAH12, DNAJB11, DNAJB8, DNAJC13, DNAJC19, DNASE1L3, DOCK3, DPH3, DPPA2, DPPA4, DRC9, DRD3, DTX3L, DUSP7, DVL3, DYNC1LI1, DYNLT2B, DZIP1L, DZIP3, EAF1, EAF2, EBLN2, ECE2, ECT2, EDEM1, EEFSEC, EFCAB12, EFCC1, EFHB, EHHADH, EIF1B, EIF2A, EIF2B5, EIF4A2, EIF4E3, EIF4G1, EIF5A2, ELP6, EMC3, ENTPD3, EOGT, EOMES, EPHA3, EPHA6, EPHB1, EPHB3, EPM2AIP1, ERC2, ERICH6, ESYT3, ETV5, EXOG, EXOSC7, FAIM, FAM107A, FAM131A, FAM162A, FAM194C, FAM3D, FAM43A, FANCD2, FANCD2OS, FBLN2, FBXL2, FBXO40, FBXO45, FBXW12, FETUB, FEZF2, FGD5, FGF12, FHIT, FILIP1L, FLNB, FNDC3B, FOXL2, FOXL2NB, FOXP1, FRG2C, FRMD4B, FSTL1, FXR1, FYCO1, FYTTD1, GABRR3, GADL1, GALNT15, GAP43, GASK1A, GATA2, GBE1, GCSAM, GFM1, GHRL, GHSR, GK5, GLB1, GLT8D1, GLYCTK, GMNC, GMPPB, GMPS, GNAI2, GNAT1, GNB4, GNL3, GOLGA4, GOLGB1, GOLIM4, GORASP1, GP5, GP9, GPD1L, GPR149, GPR15, GPR156, GPR160, GPR171, GPR27, GPR62, GPR87, GPX1, GRAMD1C, GRIP2, GRK7, GRM2, GRM7, GSK3B, GTF2E1, GTPBP8, GUCA1C, GXYLT2, GYG1, H1-10, H1-8, HACD2, HACL1, HCLS1, HDAC11, HEG1, HEMK1, HES1, HESX1, HGD, HHATL, HHLA2, HIGD1A, HLTF, HMCES, HPS3, HRG, HRH1, HSPBAP1, HTR1F, HTR3C, HTR3D, HTR3E, HYAL1, HYAL2, HYAL3, IFRD2, IFT122, IFT57, IFT80, IGF2BP2, IGSF10, IGSF11, IHO1, IL12A, IL17RB, IL17RC, IL17RD, IL17RE, IL1RAP, IL20RB, IL5RA, ILDR1, IMPDH2, IMPG2, INKA1, IP6K1, IP6K2, IQCB1, IQCF1, IQCF2, IQCF3, IQCF5, IQCF6, IQCJ, IQCJ-SCHIP1, IQSEC1, IRAK2, ISY1, ISY1-RAB43, ITGA9, ITGB5, ITIH1, ITIH3, ITIH4, ITPR1, JAGN1, KALRN, KAT2B, KBTBD12, KBTBD8, KCNAB1, KCNH8, KCNMB2, KCNMB3, KCTD6, KIAA1143, KIF15, KIF9, KLF15, KLHDC8B, KLHL18, KLHL24, KLHL40, KLHL6, KNG1, KPNA1, KPNA4, KRABD1, KY, LAMB2, LAMP3, LARS2, LEKR1, LHFPL4, LIMD1, LIPH, LMCD1, LMLN, LMOD3, LNP1, LPP, LRCH3, LRIG1, LRRC15, LRRC2, LRRC31, LRRC34, LRRC3B, LRRC58, LRRFIP2, LRRIQ4, LRRN1, LRTM1, LSAMP, LSG1, LSM3, LSMEM2, LTF, LXN, LYZL4, LZTFL1, MAGEF1, MAGI1, MANF, MAP3K13, MAP4, MAP6D1, MAPKAPK3, MASP1, MB21D2, MBD4, MBNL1, MCCC1, MCF2L2, MCM2, MECOM, MED12L, MELTF, METTL6, MFN1, MFSD1, MGLL, MISO1, MITF, MIX23, MKRN2, MLF1, MLH1, MME, MOBP, MON1A, MORC1, MRAS, MRPL3, MRPL47, MRPS22, MRPS25, MSL2, MST1, MST1R, MTMR14, MUC13, MUC20, MUC4, MUSTN1, MYD88, MYH15, MYL3, MYLK, MYNN, MYRIP, NAA50, NAALADL2, NBEAL2, NCBP2, NCEH1, NCK1, NCKIPSD, NDUFAF3, NDUFB4, NDUFB5, NECTIN3, NEK10, NEK11, NEK4, NFKBIZ, NGLY1, NICN1, NISCH, NIT2, NKIRAS1, NKTR, NLGN1, NMD3, NME6, NME9, NMNAT3, NPHP3, NPRL2, NR1D2, NR1I2, NR2C2, NRROS, NSUN3, NT5DC2, NUDT16, NUP210, NXPE3, OGG1, OPA1, OR5AC2, OR5H1, OR5H14, OR5H15, OR5H2, OR5H6, OR5K1, OR5K2, OR5K3, OR5K4, OSBPL10, OSBPL11, OSTN, OTOL1, OXNAD1, OXSM, OXSR1, OXTR, P2RY1, P2RY12, P2RY13, P2RY14, P3H2, P4HTM, PAK2, PAQR9, PARL, PARP14, PARP15, PARP3, PARP9, PBRM1, PCBP4, PCCB, PCNP, PCOLCE2, PCYT1A, PDCD10, PDCD6IP, PDE12, PDHB, PDIA5, PDZRN3, PEX5L, PFKFB4, PFN2, PHC3, PHF7, PHLDB2, PIGX, PIGZ, PIK3CA, PIK3CB, PIK3R4, PLA1A, PLAAT1, PLCD1, PLCH1, PLCL2, PLCXD2, PLD1, PLOD2, PLS1, PLSCR1, PLSCR2, PLSCR4, PLSCR5, PLXNA1, PLXNB1, PLXND1, POC1A, PODXL2, POGLUT1, POLQ, POLR2H, POMGNT2, POPDC2, POU1F1, PP2D1, PPARG, PPM1L, PPM1M, PPP1R2, PPP2R3A, PPP4R2, PRICKLE2, PRKAR2A, PRKCD, PRKCI, PROK2, PROS1, PRR23A, PRR23B, PRR23C, PRRT3, PRSS50, PSMD2, PSMD6, PTH1R, PTPN23, PTPRG, PTX3, PXK, PXYLP1, PYDC2, QRICH1, QTRT2, RAB43, RAB5A, RAB6B, RAB7A, RABL3, RAD18, RAD54L2, RAF1, RAP2B, RARB, RARRES1, RASA2, RASSF1, RBM15B, RBM5, RBM6, RBMS3, RBP1, RBP2, RBSN, RETNLB, RFC4, RFT1, RFTN1, RHO, RHOA, RIOX2, RMP64, RNF123, RNF13, RNF168, RNF7, ROBO1, ROBO2, ROPN1, ROPN1B, RPL14, RPL15, RPL22L1, RPL24, RPL29, RPL32, RPL35A, RPL39L, RPN1, RPP14, RPSA, RPUSD3, RRP9, RSRC1, RTP1, RTP2, RTP3, RTP4, RUBCN, RUVBL1, RYBP, RYK, SACM1L, SAMD7, SATB1, SCAP, SCHIP1, SCN10A, SCN11A, SCN5A, SEC13, SEC22A, SEC22C, SEC61A1, SEC62, SELENOK, SELENOT, SEMA3B, SEMA3F, SEMA3G, SEMA5B, SENP2, SENP5, SENP7, SERP1, SERPINI1, SERPINI2, SETD2, SETD5, SETMAR, SFMBT1, SGO1, SH3BP5, SHISA5, SHOX2, SHQ1, SI, SIAH2, SIDT1, SKIL, SLC12A8, SLC15A2, SLC22A13, SLC22A14, SLC25A20, SLC25A26, SLC25A36, SLC25A38, SLC26A6, SLC2A2, SLC33A1, SLC35A5, SLC35G2, SLC38A3, SLC41A3, SLC49A4, SLC4A7, SLC51A, SLC6A1, SLC6A11, SLC6A20, SLC6A6, SLC7A14, SLC9A9, SLC9C1, SLCO2A1, SLITRK3, SLMAP, SMARCC1, SMC4, SMCO1, SNRK, SNTN, SNX4, SOX14, SOX2, SPATA12, SPATA16, SPCS1, SPICE1, SPINK8, SPSB4, SPTSSB, SRGAP3, SRPRB, SS18L2, SSR3, SST, SSUH2, ST3GAL6, ST6GAL1, STAB1, STAC, STAG1, STIMATE, STIMATE-MUSTN1, STT3B, STX19, STXBP5L, SUCLG2, SUCNR1, SUMF1, SUSD5, SYN2, SYNPR, TADA3, TAFA1, TAFA4, TAGLN3, TAMM41, TASOR, TATDN2, TBC1D23, TBC1D5, TBCCD1, TBL1XR1, TCAIM, TCTA, TEX264, TEX55, TF, TFDP2, TFG, TFRC, TGFBR2, TGM4, THOC7, THPO, THRB, THUMPD3, TIGIT, TIMMDC1, TIMP4, TIPARP, TKT, TLR9, TM4SF1, TM4SF18, TM4SF19, TM4SF4, TMA7, TMCC1, TMEM108, TMEM115, TMEM158, TMEM207, TMEM212, TMEM39A, TMEM40, TMEM41A, TMEM42, TMEM43, TMEM44, TMEM45A, TMEM89, TMF1, TMIE, TMPPE, TMPRSS7, TNFSF10, TNIK, TNK2, TNNC1, TOMM70, TOP2B, TOPAZ1, TOPBP1, TP63, TPRA1, TPRG1, TRA2B, TRAIP, TRAK1, TRANK1, TRAT1, TREX1, TRH, TRIM42, TRIM59, TRIM71, TRMT10C, TRNT1, TRPC1, TSC22D2, TSEN2, TTC14, TTC21A, TTLL3, TUSC2, TWF2, TXNRD3, U2SURP, UBA3, UBA5, UBA7, UBE2E1, UBE2E2, UBP1, UBXN7, UCN2, ULK4, UMPS, UPK1B, UQCC5, UQCRC1, UROC1, USF3, USP13, USP19, USP4, UTS2B, VEPH1, VGLL3, VGLL4, VHL, VILL, VIPR1, VPS8, VWA5B2, WDR48, WDR49, WDR53, WDR5B, WDR6, WDR82, WNT5A, WNT7A, WWTR1, XCR1, XIRP1, XPC, XRN1, XXYLT1, XYLB, YEATS2, ZBBX, ZBED2, ZBTB11, ZBTB20, ZBTB38, ZBTB47, ZCWPW2, ZDHHC19, ZDHHC23, ZDHHC3, ZIC1, ZIC4, ZKSCAN7, ZMAT3, ZMYND10, ZNF148, ZNF197, ZNF35, ZNF385D, ZNF445, ZNF501, ZNF502, ZNF589, ZNF619, ZNF620, ZNF621, ZNF639, ZNF654, ZNF660, ZNF662, ZNF717, ZNF80, ZNF860, ZPLD1, ZXDC

Column: 41591_2023_2255_MOESM3_ESM.xlsx-Supplementary_Table_5-Supplementary_Table_5_List_of_130_gene_loci_and_intronic_regions_covered_by_targeted_NGS
Caption: a, CONSORT flow diagram for **1**  Supplementary Tables 1 and 3–7
Genes (131): ABL1, ACVR1, AKT1, AKT2, AKT3, ALK, APC, ARID1A, ARID1B, ARID2, ATM, ATR, ATRX, BCOR, BRAF, BRCA1, BRCA2, BRPF1, BRPF3, CCND1, CCND2, CDH1, CDK4, CDK6, CDKN2A, CDKN2B, CDKN2C, CHEK2, CIC, CREBBP, CSF1R, CTNNB1, D2HGDH, DAXX, DDX3X, DICER1, EGFR, EZH2, FBXW7, FGFR1, FGFR2, FGFR3, FGFR4, FLT3, FOXO3, FUBP1, GABRA6, GNA11, GNAQ, GNAS, GSE1, H2AX, H3-3A, H3C2, H3C3, HDAC2, HNF1A, HRAS, IDH1, IDH2, IDO2, JAK2, JAK3, KDM6A, KDR, KIAA1549, KIT, KLF4, KLK1, KRAS, LDB1, LZTR1, MDM2, MDM4, MET, MGMT, MLH1, MPL, MRE11, MSH2, MSH6, MYB, MYBL1, MYC, MYCN, MYL1, NAB2, NBN, NDRG2, NF1, NF2, NOTCH1, NOTCH2, NRAS, NTRK2, PCDH8, PDGFRA, PIK3C2G, PIK3CA, PIK3R1, PPM1D, PRKAR1A, PTCH1, PTCH2, PTEN, PTPN11, RAF1, RB1, RELA, RET, SETD2, SMAD4, SMARCA2, SMARCA4, SMARCB1, SMARCD1, SMARCD2, SMARCE1, SMO, STAG2, STAT6, SUFU, TBR1, TCF4, TERT, TP53, TRAF7, TSC1, TSC2, VHL, ZFTA

Column: 41591_2023_2255_MOESM3_ESM.xlsx-Supplementary_Table_6-Unnamed_3
Caption: a, CONSORT flow diagram for **1**  Supplementary Tables 1 and 3–7
Genes (131): ABL1, ACVR1, AKT1, AKT2, AKT3, ALK, APC, ARID1A, ARID1B, ARID2, ATM, ATR, ATRX, BCOR, BRAF, BRCA1, BRCA2, BRPF1, BRPF3, CCND1, CCND2, CDH1, CDK4, CDK6, CDKN2A, CDKN2B, CDKN2C, CHEK2, CIC, CREBBP, CSF1R, CTNNB1, D2HGDH, DAXX, DDX3X, DICER1, EGFR, EWSR1, EZH2, FBXW7, FGFR1, FGFR2, FGFR3, FGFR4, FLT3, FOXO3, FUBP1, GABRA6, GNA11, GNAQ, GNAS, H3-3A, H3C2, H3C3, HDAC2, HNF1A, HTRA1, IDH1, IDH2, IDO2, JAK2, JAK3, KDM6A, KDR, KIT, KLF4, KLK1, KRAS, LDB1, LZTR1, MDM2, MDM4, MET, MLH1, MPL, MRE11, MSH2, MSH6, MYB, MYBL1, MYC, MYL1, NBN, NDRG2, NF1, NF2, NOTCH1, NOTCH2, NRAS, NTRK2, NTRK3, PATZ1, PCDH8, PDGFRA, PIK3C2G, PIK3CA, PIK3R1, PLAGL1, PPM1D, PRKAR1A, PRKCA, PTCH1, PTCH2, PTEN, PTPN11, RAD50, RAF1, RB1, RET, ROS1, SETD2, SMAD4, SMARCA2, SMARCA4, SMARCB1, SMARCD1, SMARCD2, SMARCE1, SMO, STAG2, SUFU, TBR1, TCF4, TERT, TP53, TRAF7, TSC1, TSC2, VHL, YAP1, ZFTA

Column: 41591_2023_2255_MOESM3_ESM.xlsx-Supplementary_Table_7-Supplementary_Table_7_List_of_47_predefined_cancer_presisposing_genes_screened_by_targeted_NGS_of_constitutional_DNA
Caption: a, CONSORT flow diagram for **1**  Supplementary Tables 1 and 3–7
Genes (46): ALK, APC, ATM, BRAF, BRCA1, CDH1, CDK4, CDKN2A, CHEK2, CREBBP, DICER1, EGFR, FGFR2, FGFR3, GNAS, HRAS, KIT, KRAS, LZTR1, MET, MLH1, MSH2, MSH6, NBN, NF1, NF2, NRAS, PDGFRA, PRKAR1A, PTCH1, PTEN, PTPN11, RAF1, RB1, RET, SMAD4, SMARCA2, SMARCA4, SMARCB1, SMARCE1, SUFU, TERT, TP53, TSC1, TSC2, VHL
